Paper: PMC4490691
Source: Rummagene, which extracts columns of genes from supplementary tables. Genes are given as human symbols even where the study used another organism, and not in the table's order.

Column: 13045_2015_154_MOESM1_ESM.docx-0-ABCA1
Genes (68): ACTN1, ALDH2, CKS2, CBL, APOA1, ADA, BACH1, BTK, CD36, ALS2, AP3B1, CEBPA, ABCG8, SLX4, APOA5, BRCA2, ABCC6, AEBP2, ABCC8, ALDH4A1, B2M, ABCB7, BUB1B, ARG1, ALG12, CDH23, DDX11, ALDOA, CFP, CFHR1, BRCC3, CETP, CFH, ASXL1, BRIP1, CHL1, BMPR1A, BOD1L1, USB1, B4GALT1, CREBBP, APOB, BCAM, ALAS2, ATAD3B, ARSA, CFI, CFHR3, ATP5IF1, CASP10, CALR, AK2, BCORL1, CLDN19, CLDN16, ABCG5, ANK1, ALAD, BCOR, CPN1, AK1, ATRX, CDAN1, BLM, BRAF, ATM, ADAMTS13, ADD1

Column: 13045_2015_154_MOESM1_ESM.docx-0-CSF3R
Genes (68): CST3, CYP2C9, EGLN1, KLF4, DST, DCAF7, FGA, ETNK1, CTC1, PHETA1, EED, FANCF, F13A1, BRCA2, DAXX, FANCI, DNMT3A, FANCL, FBXW7, FANCD2, F5, ERCC4, EPOR, EPB41, F9, FECH, F8, DDX11, FANCE, DCLRE1C, F12, F11, CYCS, FANCA, CTCF, DAPK1, FANCG, DCLRE1B, EZH2, BRINP3, EGF, F13B, DNAH2, CXCR4, CYB5R3, CYP4F2, FAAP24, FANCC, ENO1, CUX1, DIS3, FAS, FANCB, ETV1, PALB2, ETV6, FAAP100, ELANE, ESCO2, EPAS1, BRIP1, DKC1, CSMD1, DDX41, EPB42, FANCM, DNAH7, CYP2A6

Column: 13045_2015_154_MOESM1_ESM.docx-0-FKHRL1
Genes (65): GLRX5, GPRC5A, IKBKG, GP1BB, HBA2, JAK1, IDH2, JAK2, JARID2, GATA2, GPI, HSPA9, GATA1, HBB, HCFC2, GSS, GK, FXYD2, ITPKC, HAMP, HK1, IL6, FTMT, HJV, HAX1, IDH1, KLF4, HBG1, GCLC, IKZF1, ISCA1, JAK3, GPX1, FXN, GFI1, HBA1, HMBS, FLI1, ISCA2, GAR1, FOXC2, G6PC3, GP9, HRG, ITK, GP1BA, GNAS, HFE, IRF1, FLT4, G6PD, ITGA2B, FLT3, HIF1A, HSCB, HOXB4, GSR, HPD, FTL, FLVCR2, ISCU, GGCX, ITGB3, GAS1, HBG2

Column: 13045_2015_154_MOESM1_ESM.docx-0-KANSL1
Genes (62): LYRM4, PGK1, KIT, MDM2, LAMB4, NAGA, NPM1, MMACHC, PGD, NT5C3A, OTC, ORAI1, NRAS, KRIT1, KLF1, MEFV, MTTP, DDX11, MAP3K4, LMAN1, KNG1, LDLR, LMBRD1, MYH9, LIPI, MCFD2, LIG4, MSH2, KLHDC8B, PANK2, NF1, NOP10, MYC, MLH1, LUC7L2, MASTL, PHF6, NFKBIA, LYST, POU5F1, KLF4, NBN, MMADHC, PCCA, NFS1, KRAS, PDE4D, KDM6A, NCOR2, PALB2, LAMA3, NOTCH3, CENPX, MECOM, PCCB, PFKM, LBR, LPL, NHP2, NR3C2, KLKB1, P2RY12

Column: 13045_2015_154_MOESM1_ESM.docx-0-PHF9
Genes (64): SND1, SF3B2, SERPINE1, PRPF8, S100A9, SERPINC1, PUS1, POT1, PTPMT1, RPS10, SLC37A4, SLC40A1, RPS7, PROC, SF1, RPS24, SCN4A, SMC1A, PIEZO1, SH2D1A, RPS14, SMAD4, RAG2, SF3A1, PIGA, RUNX1, SH2B3, RIT1, PRPF40B, RAD21, RPL31, RAD50, SEC23B, RB1, RPS26, PPOX, RPL11, RPL26, PROS1, SMC3, SERPINF2, RAG1, SBDS, SLC11A2, RPS17, SLC19A2, SMARCAL1, RARA, PKLR, RPS19, SLX4, SETBP1, RPL5, SERPING1, RPS29, RAD51C, PTPN11, PRF1, CBL, SLC4A1, PLG, SLC25A37, SLC25A38, RTEL1

Column: 13045_2015_154_MOESM1_ESM.docx-0-SNRNP200
Genes (57): U2AF2, TERF1, TP53, WRAP53, WT1, VWF, TF, TBCE, TERF2IP, TERT, SPTB, ZNF43, UBB, TNF, ZSWIM4, USP42, XRCC2, SPTA1, VPS45, STN1, VKORC1, TUBB1, SOX2, VPS13B, XRCC3, TEN1, STX11, THPO, TNFRSF1A, U2AF1, THBD, ZNRF4, SRSF2, VANGL2, YARS2, STXBP2, TRPM6, TMPRSS6, STIM1, SRP72, ZRSR2, STAT3, TPP1, ZNF93, XIAP, UNC13D, WAS, TAT, KDM6A, STAG2, UMODL1, TPI1, SUZ12, TBXAS1, TERF2, VHL, TINF2
